Paper: PMC11603417
Source: Rummagene, which extracts columns of genes from supplementary tables. Genes are given as human symbols even where the study used another organism, and not in the table's order.

Column: fphar-15-1480657.nxml-TABLE_3-Gene; DataSheet1.docx-5-Supplementary_Table_S6_Six_candidate_variants_in_the_replication_cohort; DataSheet1.docx-6-Supplementary_Table_S7_The_variant_effect_scores_of_six_candidate_variants_based_on_prediction_tools
Genes (6): CNTN2, ENG, MTMR9, NSMCE1, PKD1L2, POLI

Column: DataSheet1.docx-3-Supplementary_Table_S4_Significant_variants_from_longitudinal_analysis_or_analysis_with_a_continuous_outcome
Genes (12): CNTN2, ENG, GGT6, GPR135, MTMR9, NLRP8, NSMCE1, PKD1L2, POLI, RMP64, SLC18B1, USP44
